Paper: PMC12872579
Source: Rummagene, which extracts columns of genes from supplementary tables. Genes are given as human symbols even where the study used another organism, and not in the table's order.

Column: ebm-250-10771.nxml-TABLE_1-Symbol
Genes (12): ZNF184, CREB3L4, AGL, ZNF143, CHD1, RIMBP3, EEA1, SETDB1, ZBED4, BACH1, HES1, BCOR
